Paper: PMC3570295
Source: Rummagene, which extracts columns of genes from supplementary tables. Genes are given as human symbols even where the study used another organism, and not in the table's order.

Column: 1750-1172-8-19.nxml--GENE; 1750-1172-8-19-S1.xls-Foglio1-Gene
Caption: Findings showing the genetic heterogeneity of the cohort are summarized in Table **3**  Genetic heterogeneity expressed as the number of mutations per examined gene in 124 NCL patientsCLN1CLN2CLN3CLN5CLN6CLN7CLN8CLN10
Genes (8): CLN3 CLN5 CLN6 CLN8 CTSD MFSD8 PPT1 TPP1
